Paper: PMC12636493
Source: Rummagene, which extracts columns of genes from supplementary tables. Genes are given as human symbols even where the study used another organism, and not in the table's order.

Column: supplementary_materialbfmap_bib_10_29_2025_bbaf614.docx-4-Gene
Genes (23): ABCD4, ABL1, APBB2, ARHGEF38, CDKAL1, CSE1L, DNAJC6, DYRK4, KCNN2, KLHL5, LEPR, MAP2K6, MRAP2, NR3C1, NUDT3, PRKCE, RAB28, RAD51B, RFTN1, SMURF1, ST6GALNAC3, STIM2, TTLL6
